Gene lists read by software from the paper's tables and supplementary files (Rummagene). Names were converted to human gene symbols, whatever the organism studied; row order is not kept.

Genes (15): TAF10, TAF1, MYO5A, TAF5, TAF13, POLR2I, TAF11, TAF9, TAF8, TAF6, TAF3, TAF2, TAF12, TAF7, TAF4
Column: 1471-2105-10-196-S4.txt--ARP1
Caption: based on [103]. Gavin06MATRIX and Gavin06SPOKE are matrix and spoke model interpretations, respectively, of [10**4**]  Additional file 4Manually curated network example from the literature, representing myosin-actin involvement in nucleus transcription  Click here for file

Paper: PMC2714575
